Paper: PMC12332084
Gene lists read by software from the paper's tables and supplementary files (Rummagene). Names were converted to human gene symbols, whatever the organism studied; row order is not kept.

Column: 41598_2025_Article_14303.nxml-Table_4-NO
Genes (14): NUCLEOLIN, TBL1XR1, BBS9, C12orf57, C3, C6, SUPT20H, POLR3H, C9, C5, C4A, PLAC8, C7, C2
